Paper: PMC3091724
Gene lists read by software from the paper's tables and supplementary files (Rummagene). Names were converted to human gene symbols, whatever the organism studied; row order is not kept.

Column: 1471-2164-11-576.nxml--Gene_name
Caption: the LOH groups. All six genes showed increased expression in tumors with LOH (Table **4a**)  Comparison of gene expression in copy number loss/gain genes with LOH and without LOH*Table 4.a.: Genes/probes with CN loss (CN = 1)ATXN7CTDSPLF2RRAB5ARAF1SCN10ATable 4.b.: Genes/probes with CN gain (CN = 3 or 4)ARHGAP5CYP11B1NFATC4PAX9PPFIA1TP63
Genes (12): CYP11B1, SCN10A, NFATC4, CTDSPL, ARHGAP5, F2R, PAX9, ATXN7, RAF1, TP63, PPFIA1, RAB5A

Column: 1471-2164-11-576-S7.XLS-Sheet1-Table_S5
Caption: between LOH and non-LOH groups in genes that were CN neutral. A total of 4,5**7**  Additional file 7Table S5. Comparison of gene expression in copy number neutral (CNN) genes with LOH and without LOH (normal) (N = 168 genes significantly differentially-expressed)  Click here for file
Genes (165): SGPL1, NRDE2, STUM, PLCE1, BRD4, FTL, EPB42, CAMSAP2, EMC2, IKZF5, MED25, GNB1, CFAP43, OR10C1, DDX50, GOSR2, VRK3, UBP1, SKAP2, CRAT, ZNF91, NADSYN1, PDLIM5, CTNS, ACVR1, KCNA1, MGAT3, RERE, CFHR2, TRIM10, DIO2, TGFBRAP1, ATP6V0E1, INSIG1, ZDHHC24, SLC6A11, ATPAF2, CD300A, SCAMP1, DDR1, POP4, RBM28, CDKL3, SPP2, SLC67A2, RBFOX2, IL1RN, PTPN21, HNRNPR, MUSK, BTN2A1, PDCD4, ITGAE, SAXO6, PPP1R13L, F13B, GREB1L, ASPN, SUPT20H, EIF4EBP2, SYNPO2L, CELA2A, ICA1, GMIP, PMS2, ADK, CRYBG2, SIGLEC7, CYP4F3, CSDE1, BTG2, MAPK14, SMARCA4, UTP25, ICAM3, TPGS2, CAB39L, LRRN2, PRPF19, PPP3CB, TRPC3, DNAJB12, AHCYL2, RIPK4, UBE4B, CARS1, KDR, XRCC2, CENPF, PDE6D, GPHN, IL10, CLP1, RPAP2, DLC1, GET3, EMC1, KPNA3, ZNF277, IRF5, CEP57, CEACAM6, FAM13A, GART, TGS1, KIF14, APOL6, ADORA1, KCNK13, OTUD4, MBOAT7, WIPI2, TGFB2, TGM5, TMEM161A, GTF2E2, TRAPPC3, CD2, MIER2, NRP2, THRAP3, HTR4, MAP4K5, FHL2, STEAP3, NCAPH, RDH11, BACH1, NHP2, TULP1, NFE2L1, RAB3A, PDE1C, STK39, MAPKAP1, PEX14, ABCG2, HMGXB3, PRPF31, FBXO28, CFLAR, SMAD5, TRD, TIMP3, CC2D1A, BUB1, ALDOB, ANKS1A, SLC3A2, CTSB, CSNK1E, FBXW2, MCM3AP, CFAP298, FAS, PLAUR, FGFR2, RO60, CALU, SLC6A1, HERC6, ITGA6, GSR, SARS2, AGK
